Source: Rummagene, which extracts columns of genes from supplementary tables. Genes are given as human symbols even where the study used another organism, and not in the table's order.

Genes (10): AJUBA, CMTM7, DUSP6, ETV4, ETV5, GPX2, MAGEA6, SPRY2, SPRY4, ZNF215
Column: bbae567.nxml-Table_1-Drug

Paper: PMC11532660
